Paper: PMC4356212
Source: Rummagene, which extracts columns of genes from supplementary tables. Genes are given as human symbols even where the study used another organism, and not in the table's order.

Column: v1.xml-Table_3-Gene
Genes (29): CXCL3, GGTLC1, PAEP, ZBTB18, PSPH, H1-2, FMO5, CX3CL1, CPS1, CA12, GABRP, CPB2, PCLAF, NR0B1, KCNE4, C4B, KRT5, ID1, TESC, CXCL8, CXCL13, SERPINB3, COL21A1, EIF1AY, SERPINE1, AHCYL2, NELL1, DPP4, DUSP4

Column: v1.xml-Table_4-Gene
Genes (24): THBD, EFNB2, LY6D, CLDN8, NFIB, H3-3A, HACD1, SNRPN, GK, TRIM2, AGA, BEX4, HDGFL3, TWF1, ARL4C, CEL, WNT5A, SLCO2A1, NFAT5, TFPI, NDRG1, C4BPB, XK, EGFL6
